Paper: PMC6207678
Gene lists read by software from the paper's tables and supplementary files (Rummagene). Names were converted to human gene symbols, whatever the organism studied; row order is not kept.

Column: 41598_2018_Article_34242.nxml--Unnamed_0
Caption: analysis to determine the association between immune cell markers and MRI parameters, and Fig. **2**  Correlation analysis between immune cell markers and MRI valuesCD11bPCD68CSF1RCD163CD33CD123CD83CD63CD49dCD117CD4CD3eCD25CD8
Genes (10): CD33, CD4, KIT, CD163, IL3RA, CD68, CSF1R, CD83, CD63, CD8A
